Gene lists read by software from the paper's tables and supplementary files (Rummagene). Names were converted to human gene symbols, whatever the organism studied; row order is not kept.

Genes (8): GAPDH, UNC5B, ICAM1, TP53, VEGFA, CCL2, KDR, IL1B
Column: OMCL2021-5546711.nxml--Gene
Caption: applied in determining the mRNA levels of different genes using the primers listed in **Table 1**  The primer sequences used in this studyGAPDHIL-1αIL-1βIL-8MCP-1ICAM-1P53P21UNC5BVEGFAKDR

Paper: PMC8238614
